Paper: PMC11683677
Gene lists read by software from the paper's tables and supplementary files (Rummagene). Names were converted to human gene symbols, whatever the organism studied; row order is not kept.

Column: CAM4-14-e70517.nxml-TABLE_2-Target
Genes (10): CD19 CD33 CD40 CD47 CD7 CD70 EGFR ERBB2 ERBB3 KCNH1
